Paper: PMC3091730
Gene lists read by software from the paper's tables and supplementary files (Rummagene). Names were converted to human gene symbols, whatever the organism studied; row order is not kept.

Column: 1471-2164-11-583.nxml--Human_Ortholog
Caption: that seen in the livers of rats exposed for 52 weeks to TCDD and/or PCB12**6**  Relative fold change in genes differentially expressed in human hepatocellular adenoma (HCA), rat HCA and the hepatic gene expression profiles of rats exposed to TCDD, PCB126, and PCB153 p.o. for 52 weeksNGFRAP1CD24CHKAENPP2STMN1FABP5TUBA4ASLC25A4MGPSPARCL1GNB1UGCGnoneAGTALADARGBP2MTHFD1SLC16A1GOT2APOA4PIK3C2GALAS1GATA6BHLHB2PRODH2CYP3A4
Genes (25): SPARCL1 CD24 PIK3C2G ALAS1 GOT2 GATA6 SORBS2 BHLHE40 ENPP2 AGT CYP3A4 STMN1 BEX3 GNB1 SLC25A4 ALAD SLC16A1 FABP5 MGP PRODH2 UGCG CHKA MTHFD1 TUBA4A APOA4
